Gene lists read by software from the paper's tables and supplementary files (Rummagene). Names were converted to human gene symbols, whatever the organism studied; row order is not kept.

Genes (6): CD8A STING1 KRT13 KRT14 KRT5 TP63
Column: jci-135-190374-s018.pdf-30-Immunohistochemistry

Paper: PMC12352906
